Paper: PMC11959517
Gene lists read by software from the paper's tables and supplementary files (Rummagene). Names were converted to human gene symbols, whatever the organism studied; row order is not kept.

Column: em4c00764.nxml-Table_2-Sample_no
Genes (6): FGF1 FGF2 FGF3 FGF4 FGF5 FGF6
